Gene lists read by software from the paper's tables and supplementary files (Rummagene). Names were converted to human gene symbols, whatever the organism studied; row order is not kept.

Genes (9): VIM, TUBG1, ACTB, MAPRE1, CBX1, H2BC21, SMC3, G3BP1, ARL6IP1
Column: CPMB-129-0-s004.xlsx-Table_S1-Unnamed_0
Caption: provided in Figs. 4, 5, 6, and 7, Tables 1 and 2, and Supporting Information,**Tables S1**  TABLE S1: Detailed experimental conditions and results  Click here for additional data file

Genes (10): ARL6IP1, VIM, ACTB, CBX1, SMC3, MAPRE1, H2BC21, RAB11A, TUBG1, G3BP1
Column: CPMB-129-0-s002.xlsx-Table_S3-Unnamed_1
Caption: in Figs. 4, 5, 6, and 7, Tables 1 and 2, and Supporting Information,Tables S1‐**S3**  TABLE S3: crRNA sequences  Click here for additional data file

Paper: PMC6935516
